Gene lists read by software from the paper's tables and supplementary files (Rummagene). Names were converted to human gene symbols, whatever the organism studied; row order is not kept.

Genes (127): ADCY1 ADCY10 ADCY2 ADCY3 ADCY4 ADCY5 ADCY6 ADCY7 ADCY8 ADCY9 ADCYAP1 ADCYAP1R1 BHLHE40 BHLHE41 BMAL1 BTRC CACNA1C CACNA1D CACNA1G CACNA1H CACNA1I CALM1 CALM2 CALM3 CALML3 CALML4 CALML5 CALML6 CAMK2A CAMK2B CAMK2D CAMK2G CLOCK CREB1 CRY1 CRY2 CSNK1D CSNK1E CUL1 DBP FBXL3 FBXW11 FOS GNAI1 GNAI2 GNAI3 GNAO1 GNAQ GNAS GNB1 GNB2 GNB3 GNB4 GNB5 GNG10 GNG11 GNG12 GNG13 GNG2 GNG3 GNG4 GNG5 GNG7 GNG8 GNGT1 GNGT2 GRIA1 GRIA2 GRIA3 GRIA4 GRIN1 GRIN2A GRIN2B GRIN2C GRIN2D GUCY1A1 GUCY1A2 GUCY1B1 ITPR1 ITPR3 KCNJ3 KCNJ5 KCNJ6 KCNJ9 MAPK1 MAPK3 MTNR1A MTNR1B NFIL3 NOS1 NOS1AP NPAS2 NR1D1 NR1D2 PER1 PER2 PER3 PLCB1 PLCB2 PLCB3 PLCB4 PRKAA1 PRKAA2 PRKAB1 PRKAB2 PRKACA PRKACB PRKACG PRKAG1 PRKAG2 PRKAG3 PRKCA PRKCB PRKCG PRKG1 PRKG2 RASD1 RBX1 RORA RORB RORC RPS6KA5 RYR1 RYR2 RYR3 SKP1 TPTEP2-CSNK1E
Column: 13148_2025_2027_MOESM1_ESM.docx-0-NCBI_name

Genes (34): ADCY2 ADCY3 ADCY9 ADCYAP1R1 CACNA1C CACNA1D CACNA1G CACNA1H CACNA1I CALML4 CAMK2A CAMK2B CAMK2G CLOCK CRY1 CUL1 FBXW11 GNAO1 GNB5 GNG2 GNG4 GNG7 GRIA3 GRIN2A ITPR1 KCNJ6 PLCB4 PRKAA1 PRKACA PRKAG2 PRKCA PRKCB RBX1 RYR2
Column: 13148_2025_2027_MOESM1_ESM.docx-1-NCBI_name

Genes (10): CALML3 CALML4 CALML6 CAMK2A CAMK2B CRY1 GNG4 GNGT2 ITPR1 PRKACA
Column: 13148_2025_2027_MOESM1_ESM.docx-2-Overlapping_genes

Genes (10): ADCY1 CACNA1C CACNA1H CACNA1I CAMK2A CAMK2B CRY1 CUL1 PRKCA RBX1
Column: 13148_2025_2027_MOESM1_ESM.docx-3-Gene

Paper: PMC12763905
